Gene lists read by software from the paper's tables and supplementary files (Rummagene). Names were converted to human gene symbols, whatever the organism studied; row order is not kept.

Genes (10): ARCN1, COPA, COPB1, COPB2, COPE, COPG1, COPG2, COPZ2, TMED3, TMED7
Column: Table1.docx-0-Name
Caption: Click here for additional data file

Genes (10): TMED1, TMED10, TMED2, TMED3, TMED4, TMED5, TMED6, TMED7, TMED8, TMED9
Column: fgene-13-895281.nxml--Name
Caption: normal tissues was statistically significant in TIMER 2.0 and UALCAN (p-value < 0.05) ( **Table 1**)  The p-value for expression of the TMED family in HNSC versus normal tissues in TIMER 2.0 and UALCANTMED1TMED2TMED3TMED4TMED5TMED6TMED7TMED8TMED9TMED10

Paper: PMC9214264
